Paper: PMC7145864
Source: Rummagene, which extracts columns of genes from supplementary tables. Genes are given as human symbols even where the study used another organism, and not in the table's order.

Column: 41467_2020_15456_MOESM8_ESM.xlsx-prospective_colon_tmt_somatic_r-Gene
Caption: the five samples reported in the original study were extracted from the Supplementary Data **5**  Supplementary Data 5
Genes (87): ABCE1, ACTA1, ACTA2, ACTN1, AKAP12, ANXA2, ANXA5, ATP5F1B, ATP5MJ, ATP5PO, B2M, CA2, CALR, CDC37, CDH10, COL18A1, COX20, CTNNB1, DAZAP1, DLST, DNAH14, EEF1G, ENO1, EPHA8, EPPK1, FCGBP, GOLIM4, GPX1, GSN, H2AC17, H2AC20, H2AC8, H2BC12, H2BC18, H3C2, H4C2, HNRNPA1, HNRNPH3, HSPA5, IPO4, KRAS, KRT18, KRT7, KRT8, LAMA4, LAMC1, LMNB1, LMTK3, MDH2, NME1-NME2, NME2, NONO, NOS1, NRAS, OLFM4, P4HB, PCDHB1, PLAU, PLIN4, PPIB, PRDX1, PSMA6, PSMB4, RFNG, RPL18A, RPL28, RPL32, RPL4, RPL7A, RPS11, RPS2, RPS26, RTP2, SCO1, SELENBP1, SRRT, SRSF4, TMOD3, TPM3, TUBB4B, VMO1, WIPI2, WNK2, ZFP36L2, ZNF219, ZNF257, ZNF329

Column: 41467_2020_15456_MOESM10_ESM.xlsx-prospective_colon_label_free_ne-Gene
Caption: predicted binding affinity (≤ 150 nm) to MHC-I were considered putative neoantigens (Supplementary Data **7**)  Supplementary Data 7
Genes (46): ACO1, ACTN1, AP3B1, APEX1, B2M, CCT7, CEL, COL14A1, COPA, COPS4, CPT2, CTNNB1, EXOC2, FLNB, G6PD, GNAQ, GNG12, H2AC20, H2AC7, H2AC8, HNRNPU, HSP90AA1, HSPB1, KIAA2013, KRAS, KRT20, MISP, MOV10, MRPL38, MUC2, MYBBP1A, MYH9, NIPA2, PDCD6, PDIA3, PGLS, PSMA3, RPL22, RPL7A, RPS2, RPS3, RTTN, STRN3, TMPO, USP7, XRCC5

Column: 41467_2020_15456_MOESM9_ESM.xlsx-breast_somatic_rm_germline-Gene
Caption: by PepQuery-validated peptides identified by different search engines with different FDR estimation methods (Fig. **6**)  Supplementary Data 6
Genes (87): AARS1, ACTB, ACTN4, ACTR1A, AHCY, AKAP17A, ALDOA, ATG3, ATP5F1B, CANX, CAPN1, CC2D1B, CCT2, CFAP157, CLIC1, COPA, CPNE3, DNM3, EIF3G, EIF3K, EIF4A2, EIF4G1, ELAVL1, EPRS1, ERBB2, ERO1A, ESRP1, EXOC4, GATA3, GDI1, GFPT1, GTPBP4, H1-5, H3C3, H3C4, HADH, HNRNPA2B1, HNRNPH2, HNRNPL, HSD17B10, HSPA4, IAH1, IARS1, IMPDH1, INPP4B, KRAS, KRT18, LIMA1, LMNB1, MAP2K4, MAPT, MX1, MYH14, MYH9, NIBAN2, NNT, OGFOD3, PDHB, PPP1R7, PRPF4, PRPF8, PSMC4, PTK7, PTPN11, RFC4, RPS10, RPS10-NUDT3, SCCPDH, SF1, SF3B1, SF3B4, SYNE2, TNC, TP53, TP53BP1, TPM1, TPM3, TPR, TRA2B, TRIP12, TRMT6, TUBB4B, TUFM, UGGT1, UMPS, XRCC6, YWHAB

Column: 41467_2020_15456_MOESM11_ESM.xlsx-prospective_colon_tmt_neoantige-Gene
Caption: Supplementary Data 8
Genes (36): ACTA1, ACTN1, AKAP12, B2M, CDH10, COL18A1, CTNNB1, DLST, DNAH14, EPHA8, EPPK1, GPX1, H2AC17, H2AC20, H2AC8, H2BC18, HNRNPA1, LMTK3, NOS1, OLFM4, P4HB, PLAU, PRDX1, PSMB4, RPL32, RPL7A, RPS2, RPS26, RTP2, SCO1, SELENBP1, TUBB4B, WIPI2, ZFP36L2, ZNF257, ZNF329

Column: 41467_2020_15456_MOESM4_ESM.xlsx-prospective_colon_label_free_in-Gene
Caption: analyzed the label-free data of the 90 tumor samples, the TMT data of the 2**1**  Supplementary Data 1
Genes (1273): A1BG, A2M, A2ML1, AADAC, AAGAB, AARS1, AARS2, ABCB1, ABCB5, ABCC11, ABCC8, ABHD10, ABHD11, ABI3, ACAA1, ACAA2, ACADVL, ACAN, ACLY, ACO1, ACOT11, ACOT7, ACOT8, ACOX1, ACSL5, ACTA1, ACTA2, ACTN1, ACTN4, ADAMDEC1, ADAMTS1, ADAMTSL1, ADAMTSL3, ADAP1, ADAR, ADCK5, ADGRA1, ADH1B, ADH4, AGAP1, AGMAT, AGPAT5, AGPS, AGRN, AGT, AHNAK, AHNAK2, AIP, AKAP13, AKAP8L, AKAP9, AKR1A1, AKR1C3, AKR7A2, ALB, ALDH16A1, ALDH18A1, ALDH1A1, ALDH1A2, ALDH1B1, ALDH2, ALDH3A2, ALDH4A1, ALDH5A1, ALDH7A1, ALDH9A1, ALDOA, ALG5, AMACR, AMBP, ANK1, ANKFY1, ANKK1, ANKMY2, ANKRD22, ANKRD24, ANKRD26, ANKRD28, ANO6, ANP32B, ANPEP, ANXA1, ANXA11, ANXA13, ANXA2, ANXA3, ANXA4, ANXA5, ANXA6, AOC3, AP3B1, AP3D1, AP3M1, APBA3, APC, APEX1, APOA1, APOA4, APOB, APOBR, APOH, APOL1, APOL2, APRT, ARCN1, ARFGAP2, ARFGAP3, ARHGAP1, ARHGAP17, ARHGAP25, ARHGAP45, ARHGEF10L, ARHGEF11, ARHGEF16, ARL2, ARPC1B, ARSD, ARSL, ASAH1, ASCC1, ASCC2, ASNS, ASPH, ASPSCR1, ASS1, ATIC, ATL2, ATP5F1A, ATP5F1B, ATP5ME, ATP5PO, ATRX, AZU1, B2M, B3GNT3, BAG3, BARD1, BCAT2, BCKDK, BCL2L13, BDH2, BFAR, BIN2, BLTP2, BPI, BRSK2, BSN, C11orf21, C14orf39, C19orf73, C1QA, C1QBP, C1QL3, C1orf116, C1orf167, C1orf52, C1orf94, C20orf141, C2orf80, C3, C4BPA, C6, C6orf132, C7, C8A, C8B, C9, CACNA1A, CALD1, CALR, CAND1, CAP1, CAP2, CAPG, CAPN1, CAPN2, CAPN9, CARS2, CASK, CASKIN2, CASP10, CASP5, CAST, CAVIN1, CAVIN3, CBR1, CBR3, CC2D1A, CCDC102B, CCDC110, CCDC40, CCDC66, CCDC69, CCDC91, CCT3, CCT5, CCT6A, CCT7, CCT8, CD14, CD163L1, CD55, CD9, CDC37, CDCP1, CDH17, CDX1, CDX2, CEACAM5, CEACAM6, CEBPZ, CEL, CEMIP2, CENPC, CENPO, CENPV, CEP131, CEP19, CEP55, CERS5, CFAP46, CFAP54, CFAP77, CFH, CFL1, CFTR, CGAS, CGN, CHCHD3, CHD4, CHDH, CHI3L1, CHIA, CHL1, CKAP4, CLCA1, CLEC3B, CLIP2, CLRN3, CLSTN2, CLU, CMA1, CMC2, CMPK1, CNBD2, CNOT12, COBL, COG1, COG3, COG7, COL10A1, COL11A1, COL12A1, COL14A1, COL15A1, COL18A1, COL1A1, COL1A2, COL28A1, COL4A1, COL4A2, COL5A1, COL5A2, COL6A1, COL6A2, COL6A3, COL9A1, COLGALT1, COMMD2, COPA, COPB1, COPE, COPG1, COPS4, CORO1B, CORO7, CORO7-PAM16, COTL1, CP, CPA3, CPB1, CPN2, CPNE1, CPNE3, CPPED1, CPS1, CPT1A, CPT2, CPVL, CPZ, CR1, CRACD, CRACR2B, CRMP1, CRYZ, CSNK1A1L, CST1, CTDP1, CTNNB1, CTSB, CTSC, CTSD, CTSG, CTSS, CTSW, CTSZ, CTU2, CWF19L1, CXCL10, CYB5B, CYBA, CYBB, CYBRD1, CYP20A1, CYP2W1, CYP4F12, CYRIB, CYSRT1, DAB2, DAZAP1, DBT, DCPH1, DDRGK1, DDX1, DDX27, DDX28, DDX60L, DEPP1, DES, DGAT1, DHX57, DIAPH1, DIDO1, DIPK2B, DLC1, DLG1, DLST, DMAC1, DMAC2, DMD, DMRT3, DMWD, DNAH10, DNAH17, DNAH3, DNAH9, DNM2, DNPEP, DOCK10, DPP3, DRC5, DSC3, DSP, DUSP5, ECH1, ECHS1, ECI2, ECM1, ECPAS, EEA1, EEPD1, EHBP1L1, EHD2, EHD4, EIF2A, EIF3B, EIF3J, EIF4A1, EIF4G1, ELANE, ELAPOR1, ELL2, ELN, ELP1, EMILIN1, EN2, ENO1, EPB41L2, EPCAM, EPCIP, EPHX1, EPHX2, EPPIN, EPPIN-WFDC6, EPPK1, EPRS1, EPS8L1, EPS8L3, EPX, ERAP1, ERCC2, ERCC6, ERLEC1, ERLIN1, ERN2, ERO1A, ERP44, ESD, ESX1, ESYT1, ESYT2, ETFA, ETHE1, ETNK2, EXD2, EXOC2, EXOC6, EXOSC6, EXPH5, F13A1, FABP1, FAM167A, FAM220A, FAM241A, FARSB, FASN, FBLN1, FBN1, FBXO3, FCGBP, FDXR, FGA, FGB, FGG, FGGY, FHL1, FHL2, FKBP4, FLNA, FLNB, FLNC, FLT4, FN1, FNDC1, FOCAD, FOXC1, FOXO6, FRAS1, FRK, FSD2, FSHR, FYTTD1, G6PD, GAA, GADD45GIP1, GAL3ST2, GALNT4, GANAB, GANC, GAPDH, GART, GBE1, GBF1, GBP1, GBP2, GC, GCN1, GDF15, GDI2, GEMIN4, GEMIN5, GFM1, GGA2, GIPC1, GIPC2, GLI1, GLMP, GLOD4, GLRX3, GLUD1, GM2A, GMIP, GMPPA, GMPPB, GNA12, GNAQ, GNB1L, GNG12, GNPAT, GOLGA1, GOLGA3, GOLIM4, GOLM1, GOT2, GPC4, GPC6, GPHN, GPI, GPN1, GPR62, GPX8, GRHL3, GRWD1, GSDMB, GSDMD, GSN, GSPT1, GSR, GSTA2, GSTA5, GSTO1, GSTP1, GSTZ1, GTPBP3, GTPBP4, GYS1, H1-2, H1-3, H2AC14, H2AC15, H2AC20, H2AC4, H2AC7, H2AC8, H2BC12, H4C16, H6PD, HADH, HADHA, HADHB, HAP1, HARS1, HBB, HBD, HCCS, HCFC1, HCLS1, HDGF, HDHD3, HDLBP, HEATR1, HEXA, HEXB, HIBCH, HIVEP3, HKDC1, HLA-C, HMGN1, HNRNPA0, HNRNPU, HOMER3, HPS1, HPX, HRG, HSD17B10, HSD17B4, HSDL2, HSP90AA1, HSP90B1, HSPA12A, HSPA2, HSPA4, HSPA5, HSPA8, HSPB1, HSPG2, HSPH1, HTATIP2, HUWE1, HYOU1, HYPK, IBA57, ICAM1, ICAM3, IDH1, IDH3A, IFI16, IFIT2, IFIT5, IFITM1, IFT172, IGBP1, IGFN1, IGHMBP2, IGSF1, IKBIP, IMMT, INCENP, INPP5K, IQCE, IQGAP1, IQGAP2, IRF2BP2, ISG15, ITGA11, ITGA2, ITGA7, ITGAM, ITGAV, ITGAX, ITGB1, ITGB2, ITIH1, ITIH2, ITIH4, ITLN1, ITPA, ITPR2, JSRP1, JUP, KANK1, KARS1, KCNA7, KIAA0319L, KIAA2012, KIAA2013, KIF27, KIF5B, KLHDC4, KLK10, KLK5, KLKB1, KPNA3, KRAS, KREMEN2, KRR1, KRT14, KRT18, KRT19, KRT20, KRT7, KRT74, KRT8, KTN1, L1TD1, L3HYPDH, LAD1, LAMA4, LAMA5, LAMB1, LAMB2, LAMC1, LAMC2, LBP, LBR, LCLAT1, LCN2, LCP1, LDHA, LGALS3, LGALS3BP, LGALS8, LGALS9, LHPP, LMAN1, LMNA, LMO7, LMOD1, LNPEP, LNPK, LONP1, LPCAT2, LPP, LRCH1, LRG1, LRIF1, LRIG1, LRP1, LRP2BP, LRP4, LRPAP1, LRPPRC, LRRC43, LRRC47, LRRC74A, LRRFIP1, LRTM3, LRWD1, LSM14A, LSP1, LSS, LTBP1, LTF, LTN1, LUZP1, LXN, LY75, LY75-CD302, LYPLA1, LYRM4, LYZ, MACC1, MACF1, MAN1B1, MAN2B1, MAP10, MAP1S, MAP4, MAP7, MAPK3, MAST4, MAVS, MBLAC2, MCAM, MCEE, MCM3, MCM7, MDH2, MDN1, ME2, MEAK7, MECOM, MED16, MEP1A, MFN1, MFRP, MFSD1, MGAT4D, MGMT, MIF, MINK1, MISP, MKI67, MKRN3, MMP3, MMP9, MMS19, MMUT, MOGAT2, MOGS, MOV10, MPO, MPST, MROH1, MRPL10, MRPL11, MRPL12, MRPL15, MRPL23, MRPL28, MRPL37, MRPL38, MRPL39, MRPL50, MRPL9, MRPS22, MRPS27, MRPS31, MRPS34, MSGN1, MSH3, MST1R, MT1E, MT4, MTA2, MTAP, MTERF4, MTHFD1, MTREX, MTTP, MUC13, MUC2, MUC4, MUC5B, MUSTN1, MVK, MVP, MXRA5, MYBBP1A, MYEF2, MYG1, MYH10, MYH11, MYH14, MYH3, MYH9, MYO15A, MYO18A, MYO1C, MYO1G, MYO7B, MYOF, MZT1, NAA38, NAAA, NANS, NAP1L3, NAP1L4, NAPG, NAT10, NAT16, NAV2, NAXD, NBPF3, NCAPD2, NCF2, NCKAP1, NDUFA6, NDUFAF7, NDUFS7, NEB, NEBL, NEDD4, NEIL3, NES, NFU1, NHLRC2, NIBAN1, NID1, NID2, NIM1K, NIPA2, NIPBL, NLRP8, NNT, NOL11, NOL9, NOLC1, NOP56, NOS2, NOSTRIN, NPAS3, NPC1, NPEPL1, NPNT, NRG3, NRK, NRP1, NSFL1C, NUBP1, NUDT18, NUDT19, NUDT6, NUMA1, NUP133, NUP210, NUP93, NUP98, NUTM1, OBSL1, OCIAD1, OGDH, OLA1, OPA1, OR10AC1, OR10J1, OR11H6, OR4C3, OR4C5, OR51I1, OXA1L, P3H1, P4HB, PADI2, PADI4, PAICS, PALLD, PARP15, PARP4, PARP9, PBLD, PCDH8, PCDHA3, PCK2, PCMT1, PCNA, PCNT, PCNX4, PDCD6, PDCD6IP, PDE5A, PDHA1, PDHX, PDIA3, PDIA4, PDIA5, PDIA6, PDLIM1, PDLIM5, PDLIM7, PEAK1, PERP, PFKL, PFKM, PGBD3, PGD, PGLS, PGLYRP2, PGM2, PGM2L1, PGRMC2, PHGDH, PIGR, PIK3C2G, PIM1, PITRM1, PIWIL3, PKN1, PKP2, PKP3, PLBD1, PLEC, PLIN1, PLIN3, PLIN4, PLOD3, PLSCR1, PLXNB2, PML, PMPCB, PNP, PNPLA7, PNPT1, POC1B-GALNT4, POF1B, POLQ, POLR2A, POLR2E, POM121L12, PON2, POSTN, POU3F1, PPA2, PPIB, PPL, PRDX3, PRDX6, PRELP, PREP, PRKACG, PRKAR2A, PRKCSH, PROB1, PROP1, PRR15, PRR18, PRR4, PRRC2B, PRUNE2, PSMA3, PSMB3, PSMB4, PSMD13, PSMD5, PSME1, PSMF1, PTCD3, PTGDR2, PTGES2, PTGFRN, PTK2B, PTPA, PTPRC, PTPRJ, PTX4, PWP2, PXMP2, PYCR3, PYGB, QPRT, RABGGTA, RAC1, RACK1, RAD18, RAD9B, RAET1E, RARS1, RASAL1, RBM11, RBM17, RBM19, RCN3, RDH11, RECQL, REG4, REPIN1, RETSAT, REXO4, RGS16, RGS8, RHNO1, RHOT2, RINT1, RIPK2, RMP64, RNASE3, RNF111, RNF213, RNF223, RNF40, RNH1, RNPEP, ROS1, RPIA, RPL17, RPL17-C18orf32, RPL22, RPL27, RPL7A, RPLP2, RPN1, RPN2, RPS11, RPS2, RPS3, RPS6KA1, RRBP1, RRM1, RRP7A, RSL1D1, RSU1, RTL4, RTN4, RTTN, RYR2, S100A11, SAA2, SAA2-SAA4, SAA4, SALL2, SAMD9, SAMHD1, SAMM50, SARM1, SARS2, SART1, SBSPON, SCAF1, SCARB2, SCFD1, SCFD2, SCLY, SCN1A, SCRIB, SCRN2, SDK1, SEC14L6, SEC16A, SEC23A, SEC23B, SERAC1, SERPINA1, SERPINA10, SERPINA7, SERPINB10, SERPINB2, SERPINB5, SERPINB6, SERPINF1, SFI1, SFTPD, SFXN1, SGCD, SGPL1, SH2D4B, SHANK1, SIM2, SIRPB1, SIRPG, SKAP2, SKIC8, SLC12A2, SLC1A5, SLC22A14, SLC25A12, SLC25A15, SLC25A37, SLC26A2, SLC2A13, SLC30A9, SLC34A1, SLC35B3, SLC37A1, SLC39A11, SLC39A4, SLC3A2, SLC44A2, SLC4A1AP, SLC4A5, SLC9A4, SLF1, SLFN5, SMC1B, SMCHD1, SMTN, SND1, SNED1, SOD3, SORBS1, SORBS2, SORBS3, SORL1, SOX9, SP9, SPATA31E1, SPEG, SPG7, SPINT1, SPOUT1, SPTA1, SPTAN1, SPTB, SPTBN1, SQOR, SQSTM1, SRP14, SRP54, SRPRB, SRRD, SRSF4, SRSF9, SSBP1, SSTR5, STAT2, STEAP2, STIMATE-MUSTN1, STING1, STIP1, STOM, STPG1, STRN, STRN3, STUB1, STX8, STXBP5, SUCLA2, SUCLG2, SULT2B1, SUN1, SUN2, SYNE1, SYNE2, SYNE4, SYNPO2, SYTL4, TACC2, TACSTD2, TAF3, TAGLN, TAPBPL, TARBP1, TAS1R2, TAS2R42, TBC1D4, TBL2, TBL3, TBX21, TBXAS1, TCOF1, TEK, TF, TFAP2E, TFRC, TGFBI, TGFBRAP1, TGOLN2, THBS1, THEMIS2, THRAP3, TIMM44, TINAGL1, TJP2, TKFC, TKT, TLN1, TM9SF4, TMC3, TMED5, TMEM109, TMEM120B, TMEM132D, TMEM40, TMEM70, TMPO, TMPRSS12, TNC, TNFRSF11A, TNFRSF17, TNRC18, TNS1, TOR1A, TOR1AIP1, TP53, TPI1, TPM4, TPR, TRAP1, TRAPPC11, TRAPPC5, TRDMT1, TREM2, TRIM25, TRIM42, TRPM2, TSG101, TSHR, TSPO, TST, TTF2, TTI2, TTLL12, TTN, TUBA1C, TUSC1, TXNDC11, TXNDC5, TXNRD2, TYMP, TYSND1, UBAP2, UBE2O, UBR4, UBXN4, UFD1, UGT2A1, UGT2A2, UIMC1, UMPS, UNC13A, UNC13D, UQCR10, UQCRC1, UQCRC2, USE1, USH1C, USP24, USP40, USP7, UTF1, UTP20, UTRN, VAT1, VCAN, VDAC1, VDR, VIL1, VILL, VMAC, VNN1, VNN2, VPS45, VPS51, VTN, VWA8, VWDE, VWF, WARS2, WASHC4, WDR1, WDR12, WDR18, WDR55, XPC, XRCC1, XRCC5, XRN2, YARS1, YBX2, YRDC, YTHDC2, ZBED3, ZBTB40, ZC3H13, ZFYVE19, ZG16, ZGPAT, ZMYM5, ZNF160, ZNF17, ZNF200, ZNF34, ZNF510, ZNF610, ZNF615, ZNF638, ZNF664, ZNF667, ZNF697, ZNF768, ZNF80, ZNF804A, ZNF830, ZYX

Column: 41467_2020_15456_MOESM12_ESM.xlsx-breast_neoantigen_rm_germline_r-Gene
Caption: predicted binding affinity (≤ 150 nm) to MHC-I were considered putative neoantigens (Supplementary Data 7–**9**)  Supplementary Data 9
Genes (29): ACTN4, AHCY, ATP5F1B, CCT2, CLIC1, EIF4G1, EPRS1, GATA3, GFPT1, GTPBP4, H3C4, HNRNPH2, IARS1, INPP4B, KRAS, MAP2K4, MAPT, NNT, PRPF4, RFC4, SF3B1, SF3B4, TNC, TP53, TPM3, TRA2B, TRIP12, TUFM, YWHAB

Column: 41467_2020_15456_MOESM5_ESM.xlsx-prospective_colon_tmt_individua-Gene
Caption: Supplementary Data 2
Genes (1229): A1BG, A2M, AAGAB, AARS1, AARS2, ABCA8, ABCC6, ABCC8, ABCE1, ABCG8, ACAA2, ACADS, ACADVL, ACAT1, ACAT2, ACIN1, ACLY, ACO1, ACP6, ACSF3, ACTA1, ACTA2, ACTN1, ACTN4, ADAM15, ADAMDEC1, ADAMTS14, ADAP1, ADAR, ADD1, ADH1B, ADO, ADORA3, ADPGK, ADRA2B, AFDN, AFG2A, AGAP1, AGL, AGMAT, AHNAK, AHNAK2, AHSP, AIP, AK1, AKAP12, AKAP13, AKAP8L, AKR1B10, ALB, ALCAM, ALDH18A1, ALDH1B1, ALDH2, ALDH4A1, ALDH6A1, ALDH7A1, ALG5, ALMS1, AMACR, AMOTL1, ANGPTL4, ANKRD16, ANKRD22, ANKRD24, ANKRD35, ANKRD37, ANKRD65, ANP32B, ANXA1, ANXA11, ANXA13, ANXA2, ANXA3, ANXA4, ANXA5, AOC3, AP1B1, AP3B1, APEX1, APIP, APOA1, APOA4, APOB, APOBR, APOE, APOH, APOL1, APOL2, ARFGAP3, ARHGAP18, ARHGAP45, ARHGEF10L, ARHGEF18, ARHGEF4, ARPC3, ARSL, ASAH1, ASNS, ASPSCR1, ASTN1, ATG2B, ATG3, ATIC, ATL2, ATP11C, ATP5F1A, ATP5F1B, ATP5MJ, ATP5PO, ATRX, ATXN2L, AURKB, AVEN, AXL, AZU1, B2M, BAG3, BAIAP2L2, BCAR3, BCAT2, BDH2, BFAR, BIRC5, BIRC6, BPI, C14orf39, C1QBP, C1orf116, C3, C6, C7, C8A, C8B, CA1, CA2, CA3, CACNA1I, CALD1, CALR, CALU, CAMTA1, CAP1, CAPG, CAPN2, CARMIL1, CARS2, CASP10, CASP7, CASQ2, CAST, CAVIN1, CAVIN2, CAVIN3, CBR1, CBR4, CC2D2A, CCAR1, CCDC171, CCDC178, CCDC183, CCDC40, CCDC42, CCDC61, CCT3, CCT5, CCT6A, CCT7, CCT8, CD19, CD27, CD2BP2, CDC37, CDC42EP5, CDH10, CDH11, CDH17, CDK20, CDX2, CEBPZ, CELSR3, CENPM, CENPN, CENPV, CEP131, CEP44, CEP55, CEP83, CERS3, CFAP44, CFAP69, CFH, CFL1, CGN, CGNL1, CHD4, CHSY3, CIAPIN1, CKAP4, CLC, CLCA1, CLCC1, CLCNKA, CLDN8, CLEC3B, CLINT1, CLIP2, CLYBL, CMA1, CMC2, CMPK1, CNDP1, CNOT11, CNOT12, COG3, COG4, COL11A1, COL12A1, COL14A1, COL15A1, COL16A1, COL18A1, COL1A1, COL1A2, COL23A1, COL28A1, COL3A1, COL4A2, COL4A3, COL4A5, COL5A2, COL6A1, COL6A2, COL6A3, COL6A5, COL6A6, COMMD2, COMT, COPE, COPG1, COPRS, COQ4, COQ7, COQ9, CORO7, CORO7-PAM16, COX20, CPA3, CPNE1, CPOX, CPPED1, CPT2, CPVL, CR1, CRAT, CRIP1, CROCC, CRYZ, CSE1L, CSNK1G2, CSPG4, CSRP1, CTH, CTNNB1, CTSB, CTSC, CTSD, CTSG, CTU2, CYB5R1, CYBA, CYBRD1, CYFIP1, CYP20A1, DAZAP1, DBNL, DBT, DDC, DDIT3, DDRGK1, DDX1, DDX18, DDX19A, DDX27, DDX39A, DDX60L, DENND1B, DEPTOR, DES, DIDO1, DLAT, DLG1, DLGAP3, DLST, DMD, DNAAF5, DNAH10, DNAH14, DNAH17, DNAJA3, DNAJC10, DNM2, DNPEP, DPP3, DPYD, DPYSL2, DRC7, DSG2, DSP, DTYMK, DUOX2, DYNC1H1, E2F7, ECH1, ECHDC3, ECHS1, ECI2, ECM1, ECPAS, EDA2R, EEA1, EEF1D, EEF1G, EEPD1, EFCAB13, EFEMP2, EFHB, EGLN1, EHBP1L1, EHD2, EHD4, EIF3A, EIF3J, ELANE, ELAPOR1, ELF1, ELMO3, ELN, ELP1, EMC1, EMC4, EMD, EMILIN1, EMILIN2, EML2, ENO1, ENPEP, ENPP2, EPB41L2, EPG5, EPHA5, EPHA8, EPHB4, EPHX1, EPHX2, EPN1, EPPK1, EPRS1, EPS8L1, EPS8L3, EPX, ERAP1, ERBB2, ERCC2, ERCC6L2, ERLIN1, ESD, ESF1, ESYT1, ESYT2, ETAA1, ETFA, ETFB, ETFBKMT, ETFDH, ETHE1, EVPLL, EYS, F12, F13A1, F13B, FABP1, FABP3, FABP4, FAM114A1, FAM114A2, FAM174B, FAM181B, FAM241A, FAM3D, FBLIM1, FBLN1, FBLN2, FBN1, FBXL6, FBXO41, FCGBP, FECH, FGA, FGB, FGFBP3, FGG, FGL2, FH, FHL1, FIZ1, FKBP15, FKBP4, FLG, FLNA, FLNB, FLNC, FMNL1, FN1, FNBP4, FNIP1, FOCAD, FOXO6, FRK, FRS3, FTCD, FUCA2, FYCO1, GAA, GALNT4, GALNT8, GANAB, GANC, GAPDH, GAR1, GAS6, GATD3, GATM, GBP1, GBP2, GBP3, GC, GCN1, GEMIN4, GFM1, GGA2, GIMAP1, GIMAP4, GIPC1, GIPC2, GLIS3, GLTPD2, GM2A, GMPPB, GNA15, GNB1L, GNB4, GNL2, GNL3, GOLGA4, GOLGA6L2, GOLIM4, GOT2, GP6, GPATCH4, GPD2, GPI, GPR108, GPR31, GPR35, GPRIN2, GPSM1, GPX1, GPX8, GRID1, GRIN2D, GRWD1, GSDMA, GSDMB, GSN, GSPT1, GSTM3, GSTO1, GSTP1, GSTZ1, GTF3C1, GTF3C4, GTPBP8, GUSB, H1-2, H1-3, H2AC17, H2AC20, H2AC7, H2AC8, H2BC12, H2BC18, H3C2, H4C2, H6PD, HAAO, HACL2, HADH, HADHA, HADHB, HBB, HBD, HCLS1, HDGF, HDHD3, HDLBP, HEATR1, HEATR5A, HELQ, HELZ, HEXA, HEXB, HGFAC, HIBCH, HINT3, HK2, HMGN1, HNMT, HNRNPA0, HNRNPA1, HNRNPH3, HOATZ, HOMER3, HOOK2, HP1BP3, HPX, HRG, HSD17B4, HSP90B1, HSPA4, HSPA5, HSPA8, HSPA9, HSPB1, HSPG2, HSPH1, HTATIP2, HYLS1, HYPK, IBA57, ICAM3, IDH1, IFI16, IFI35, IFIH1, IFITM1, IFT46, IFT81, IGF2R, IGSF10, IKBIP, IL17RC, IL31RA, IMMT, IMPACT, IMPG1, INA, INS-IGF2, IPO4, IPPK, IQCF6, IQGAP1, IQGAP2, IRAK1, IRF2BP2, IRF3, IRS1, IRX3, ISG15, ISLR2, ITGA2, ITGA4, ITGA6, ITGA7, ITGAM, ITGAV, ITGB2, ITGB5, ITGBL1, ITIH1, ITIH5, JAML, JUP, KATNIP, KBTBD11, KCNB2, KCNK15, KCNMA1, KHNYN, KHSRP, KIAA1217, KIF13B, KIF5B, KLHDC8A, KLHL38, KLK1, KLK10, KRAS, KRT18, KRT19, KRT20, KRT23, KRT7, KRT73, KRT74, KRT8, KRT84, LACTB, LAD1, LAMA4, LAMA5, LAMB1, LAMB2, LAMC1, LAMC3, LARS1, LBP, LBR, LBX2, LCN2, LCP1, LDAF1, LDHA, LDHAL6B, LEMD2, LENG9, LGALS3, LGALS8, LHPP, LILRA2, LIMA1, LLGL2, LMAN1, LMNB1, LMO7, LMOD1, LMTK3, LONP1, LOXL1, LPP, LRCH1, LRCH4, LRG1, LRPAP1, LRRC17, LRRC36, LRRFIP1, LRRN2, LSM14A, LSP1, LSS, LTBP1, LTF, LUZP1, LY75, LY75-CD302, LYAR, LYPLA1, LYRM4, MACF1, MACROH2A2, MAN2B1, MAP1S, MAP2K2, MAP3K1, MAP4, MAP7, MAPK4, MAT2B, MAVS, MBL2, MCEE, MCM3, MCM7, MCUR1, MDH2, ME2, MEAK7, MEIKIN, MEPCE, METTL8, MGMT, MIA2, MICAL3, MICALL2, MIF, MINDY1, MISP, MKI67, MLKL, MMAB, MMP19, MMP8, MMP9, MMRN2, MMUT, MNMIP1, MOGAT2, MOGS, MPDZ, MPO, MPRIP, MPST, MRPL10, MRPL12, MRPL30, MRPL37, MRPL52, MRPL9, MRPS27, MRPS34, MSH3, MST1R, MTA1, MTAP, MTERF4, MTHFD1, MTTP, MUC13, MUC16, MUC2, MUC4, MUC5B, MUSTN1, MX1, MXRA5, MYADM, MYBBP1A, MYEF2, MYH11, MYH14, MYH7, MYH9, MYL9, MYO18A, MYO18B, MYO1C, MYO1G, MYO9A, N4BP3, NANP, NANS, NAT10, NCAPD2, NCF2, NDUFA6, NDUFAF4, NDUFB6, NDUFS2, NDUFV3, NES, NEXN, NID1, NID2, NIN, NIT1, NKRF, NLRC5, NLRP1, NME1-NME2, NME2, NMI, NNT, NOL9, NOLC1, NOM1, NONO, NOP56, NOP58, NOS1, NPEPL1, NPR1, NPSR1, NRAS, NRP1, NSFL1C, NT5E, NTSR1, NUBP1, NUDCD1, NUDT19, NUDT6, NUMA1, NUP153, NUP210, NUP85, OBSCN, ODR4, OGDH, OGFR, OLA1, OLFM4, OPA1, OPTN, OR1A1, OR1B1, OR52J3, OR5A1, OS9, P4HB, PALLD, PAPLN, PARK7, PARP4, PATE3, PATJ, PBXIP1, PCCA, PCDHB1, PCDHGB1, PCK1, PCK2, PCM1, PCMT1, PCSK9, PDCD11, PDCD4, PDCD6IP, PDE4DIP, PDE5A, PDHA1, PDIA4, PDIA6, PDLIM1, PDLIM3, PDLIM4, PDLIM5, PDLIM7, PELO, PEMT, PFAS, PFKM, PGLYRP2, PGM1, PGM2, PGM2L1, PGM3, PGRMC1, PHIP, PIGR, PIP4K2A, PITRM1, PKP2, PLA2G4A, PLAU, PLBD1, PLCG1, PLEC, PLEKHA6, PLG, PLIN1, PLIN3, PLIN4, PLOD3, PLSCR1, PLSCR3, PLXNB2, PLXNB3, PML, PNP, PNPT1, POC1B-GALNT4, PODN, POF1B, POFUT1, POLR2E, POLR3E, PON1, POR, POSTN, POTEI, PPA2, PPFIBP2, PPIB, PPID, PPIG, PPL, PPP1R14B, PRDX1, PRDX5, PREP, PRG2, PRKCA, PRKD3, PRPH, PRR11, PRR15, PRRC2C, PRUNE2, PSMA6, PSMB1, PSMB3, PSMB4, PSMD13, PSMD5, PSMD9, PTBP1, PTCHD3, PTGES2, PTGFRN, PTGR1, PTK2B, PTPA, PTPRC, PTPRJ, PTX4, PUDP, PUM3, PYGB, PYGM, QPRT, QRSL1, QSOX1, QSOX2, QTGAL, RAB6B, RABGGTA, RAD18, RAD23B, RAD50, RAPGEF3, RBM19, RCN3, RET, RETSAT, RFNG, RGPD5, RGPD8, RHOT2, RIN3, RIT1, RNASE3, RNF213, RNF32, RNPC3, RNPEP, ROCK2, RP1, RP1L1, RPH3AL, RPL18A, RPL28, RPL32, RPL4, RPL7A, RPL8, RPN1, RPS11, RPS2, RPS26, RPS3, RPS9, RRBP1, RRP1B, RSL1D1, RTN4, RTP2, RYR1, S100A11, S100A7, SAA2, SACK1H, SAMD11, SAMD9L, SAMM50, SARM1, SART3, SAXO2, SAXO6, SBSPON, SCARB2, SCARF2, SCFD1, SCFD2, SCIN, SCN11A, SCN7A, SCO1, SCRIB, SCRN2, SDHA, SDHB, SDK2, SEC23A, SEC23B, SEC31A, SELENBP1, SEMA4G, SEMA5B, SENP8, SERPINA1, SERPINA5, SERPINA7, SERPINB2, SERPINB5, SERPINB6, SERPINF1, SERPINH1, SETD9, SH2B3, SH3PXD2A, SHPK, SHQ1, SHROOM1, SIGIRR, SIGLEC5, SIPA1L1, SLC12A2, SLC13A3, SLC16A1, SLC1A5, SLC24A3, SLC25A13, SLC25A15, SLC25A41, SLC26A2, SLC2A1, SLC2A9, SLC30A9, SLC34A1, SLC37A2, SLC38A10, SLC39A13, SLC44A2, SLC4A1AP, SLC4A3, SLC5A6, SLC6A6, SLC7A6OS, SLC9A3, SLK, SMARCA5, SMCO3, SMTN, SNX29, SOD2, SOD3, SORBS1, SORBS3, SORL1, SOWAHA, SP7, SPECC1L, SPEG, SPEN, SPIB, SPINK4, SPTA1, SPTAN1, SPTB, SPTBN2, SQOR, SRP14, SRPRB, SRRM5, SRRT, SRSF4, SSBP1, SSC4D, SST, STAB1, STIMATE-MUSTN1, STING1, STOM, SUCLA2, SUCLG2, SUMF2, SVEP1, SVIL, SWAP70, SYNE1, SYNE2, SYNPO2, SYTL4, TAF1B, TAGLN, TAPBPL, TAX1BP3, TBC1D14, TBC1D4, TBCD, TBL1XR1, TBXAS1, TCEAL2, TCF20, TCOF1, TEP1, TESMIN, TET1, TEX44, TF, TFRC, TGOLN2, THBS1, THEMIS2, THRAP3, THSD1, TIMM44, TINAGL1, TJP2, TKFC, TLN1, TMA16, TMC8, TMED10, TMED5, TMEM106B, TMEM120B, TMEM128, TMEM135, TMEM41B, TMEM43, TMOD3, TMPO, TMPRSS2, TMX4, TNC, TNIP3, TNRC18, TNS1, TOPBP1, TOR1AIP1, TP53, TP53RK, TPD52, TPI1, TPM3, TPR, TPTE2, TRAP1, TRAPPC5, TRDN, TRIM22, TRIM25, TRIM51, TRIM65, TRIM7, TRIOBP, TRIP6, TRPV3, TRUB1, TSPAN16, TSPO, TTBK1, TTC24, TTC38, TTI2, TTLL10, TTLL12, TUBB4B, TULP2, TUSC1, TXNDC2, TXNDC5, TXNRD2, TYMP, UBA1, UBAP2, UBP1, UBR4, UGGT1, UMPS, UQCC3, UQCR10, UQCRC2, URB1, USE1, USH1C, USP24, USP39, USP47, USP5, UTS2, VCAN, VENTX, VIL1, VILL, VIM, VMO1, VPS35, VTN, VWA8, VWF, WARS2, WASHC4, WDR1, WDR13, WDR17, WDR18, WDR27, WDR55, WDR91, WFIKKN2, WHRN, WIPI2, WNK2, XIRP2, XPC, XRCC5, YBX2, YTHDC2, ZAR1, ZBTB10, ZC3H12C, ZC3H12D, ZC3HAV1, ZCCHC13, ZDHHC11, ZFP28, ZFP36L2, ZFPM1, ZFYVE16, ZG16, ZGPAT, ZNF180, ZNF219, ZNF234, ZNF257, ZNF329, ZNF462, ZNF493, ZNF551, ZNF582, ZNF638, ZNF830, ZNF846, ZNF862, ZWINT, ZYX

Column: 41467_2020_15456_MOESM7_ESM.xlsx-prospective_colon_label_free_so-Gene
Caption: identified by different search engines with different FDR estimation methods (Fig. 6, Supplementary Data **4**)  Supplementary Data 4
Genes (108): ACO1, ACOT7, ACTN1, AGPS, AGRN, ALDH9A1, ANKFY1, ANXA2, ANXA3, ANXA5, AP3B1, APEX1, ASPH, ASS1, B2M, C1QL3, C1orf116, CCT7, CEL, CHCHD3, CHD4, COL14A1, COPA, COPG1, COPS4, CORO1B, CPT2, CTNNB1, DNM2, DSP, EIF4A1, ERP44, EXOC2, FASN, FLNB, G6PD, GDI2, GEMIN5, GLUD1, GNAQ, GNB1L, GNG12, H2AC14, H2AC20, H2AC4, H2AC7, H2AC8, H2BC12, HLA-C, HNRNPU, HSP90AA1, HSP90B1, HSPA8, HSPB1, ITGB1, KIAA2013, KRAS, KRT18, KRT20, KRT7, LCN2, LMNA, MAST4, MDH2, MFRP, MISP, MOV10, MRPL38, MTA2, MUC2, MYBBP1A, MYH9, NAP1L4, NDUFS7, NIPA2, NIPBL, PCNA, PDCD6, PDIA3, PGLS, PKN1, PPIB, PSMA3, PSME1, RAC1, RACK1, RPL22, RPL7A, RPN1, RPS2, RPS3, RTTN, SERAC1, SLC39A11, SOX9, SPTAN1, STRN3, THRAP3, TKT, TMPO, TUBA1C, TXNDC5, UBE2O, USP7, VDAC1, XRCC5, YARS1, ZNF34
